Paper: PMC8957195
Source: Rummagene, which extracts columns of genes from supplementary tables. Genes are given as human symbols even where the study used another organism, and not in the table's order.

Column: 13046_2022_2316_MOESM2_ESM.xlsx-S1-Expression_primers
Caption: method by normalizing to the reference gene expression Cyclophillin A (CYPA). See Additional file **2**  Additional file 2:
Genes (42): ACTR1A ARHGAP20 ARHGAP31 ARHGEF2 ARPC1B ATM AURKA CDH16 CDK1 CDKN1A CDKN2C CENPT CEP135 CEP63 CHN1 CLDN3 EFNA5 EFNB2 EPHA4 EPHA5 FAM13A HAUS1 MMP1 MMP2 MMP3 NCAM1 OCLN OVOL2 PPIA RAD51C RHOJ RHOU SDCBP SKP2 SOS2 SRGAP2 STARD8 SYDE1 TJP3 TUBA4A TUBB4A WIPF1
